Paper: PMC6681364
Source: Rummagene, which extracts columns of genes from supplementary tables. Genes are given as human symbols even where the study used another organism, and not in the table's order.

Column: plants-08-00193.nxml--Common_Name
Caption: side effect of molecules. The main results obtained for Homo sapiens are shown in **Table 3**  Hermidin targets obtained by computational modelling using Swiss Target Prediction SoftwareCHRM1CHRM2CHRM3CHRM4CHRM5
Genes (5): CHRM1, CHRM2, CHRM3, CHRM4, CHRM5
